Gene lists read by software from the paper's tables and supplementary files (Rummagene). Names were converted to human gene symbols, whatever the organism studied; row order is not kept.

Genes (10): C12orf57, C2, C3, C4A, C5, C6, C7, C9, PLAC8, SUPT20H
Column: TBSD_A_1776157_SM8337.docx-1-Ligand

Paper: PMC7312383
